Paper: PMC12925603
Source: Rummagene, which extracts columns of genes from supplementary tables. Genes are given as human symbols even where the study used another organism, and not in the table's order.

Column: v1.xml-Table_2-Unnamed_0
Genes (7): CCL3 CXCL1 IL17A IL2 IL6 IL9 LCN2
